Source: Rummagene, which extracts columns of genes from supplementary tables. Genes are given as human symbols even where the study used another organism, and not in the table's order.

Genes (9): IRF4 OCA2 TYR MC1R VDR HERC2 ASIP SLC24A4 SLC45A2
Column: 439_2019_2012_MOESM1_ESM.xlsx-SNP_markers_info-Gene
Caption: SNP markers used in this study for skin pigmentation traits predictions. Characteristics for each SNP, PCR and sbe primers with concentration are included 1 (XLSX 15 kb)

Paper: PMC6554257
